Gene lists read by software from the paper's tables and supplementary files (Rummagene). Names were converted to human gene symbols, whatever the organism studied; row order is not kept.

Genes (6): SOD1, GAPDH, COL6A2, FLOT1, MMP13, S100A6
Column: 10020_2024_Article_853.nxml-Table_1-Gene

Paper: PMC11179208
